Source: Rummagene, which extracts columns of genes from supplementary tables. Genes are given as human symbols even where the study used another organism, and not in the table's order.

Genes (35): AMN, ANXA4, ANXA5, ARSF, C1QB, C6, CD14, CD81, CDH16, CHMP2A, CLEC3B, COL4A2, COMP, DNAJA2, EIF3C, FAT4, FN3K, GALK1, H2BC5, HPR, LGALS3BP, MYOC, PCK2, PDCD6IP, PEF1, PROM1, RAB27B, RPSA, SDCBP, SLC34A1, SORL1, SPTBN1, TGM4, TSG101, VIL1
Column: JEV2-10-e12026-s012.xlsx-12M-Top20RSSsquare-Gene
Caption: Supplementary information Table S3  Click here for additional data file

Genes (23): AMN, ANXA4, ANXA5, C1QB, C6, CD14, CD81, CDH16, CLEC3B, COMP, EIF3C, FAT4, FN3K, HPR, LGALS3BP, MYOC, PCK2, PROM1, RAB27B, RPSA, SDCBP, SLC34A1, SORL1
Column: JEV2-10-e12026-s012.xlsx-12M-Top10RSSsquare_SDTsquare-Gene
Caption: Supplementary information Table S3  Click here for additional data file

Genes (29): AMN, ANXA4, ANXA5, ARSF, C1QB, C6, CD81, CDH16, CHMP2A, COL4A2, COMP, DNAJA2, EIF3C, FAT4, FN3K, GSTA2, H2BC5, HPR, LGALS3BP, PCK2, PDCD6IP, PROM1, RAB27B, RPSA, SLC34A1, SORL1, SPTBN1, TGM4, VIL1
Column: JEV2-10-e12026-s012.xlsx-6M-Top20RSSsquare-Gene
Caption: Supplementary information Table S3  Click here for additional data file

Genes (23): AMN, ANXA4, ARSF, C1QB, C6, CD81, CDH16, CHMP2A, COMP, FAT4, FN3K, H2BC5, HPR, LGALS3BP, PCK2, PDCD6IP, PROM1, RAB27B, RPSA, SLC34A1, SORL1, SPTBN1, TGM4
Column: JEV2-10-e12026-s012.xlsx-12M_6M-Top20RSSsquare-Gene
Caption: Supplementary information Table S3  Click here for additional data file

Genes (1481): A1BG, A2M, A2ML1, AARS1, ABCB1, ABCE1, ABHD14B, ABI1, ACAA2, ACAT1, ACAT2, ACE, ACE2, ACO1, ACO2, ACP2, ACP3, ACSL1, ACSL4, ACTC1, ACTG1, ACTN1, ACTN4, ACTR1A, ACTR2, ACTR3, ACY1, ADAM10, ADAM9, ADGRG1, ADH1B, ADH5, ADH6, ADIRF, ADSL, ADSS2, AFM, AGL, AGRN, AGT, AHCY, AHCYL1, AHNAK, AHSG, AIFM1, AIMP1, AIMP2, AK1, AKR1A1, AKR1B1, AKR1B10, AKR1C1, AKR1C2, AKR1C3, AKR1D1, AKR7A2, AKR7A3, ALAD, ALB, ALDH16A1, ALDH1A1, ALDH1L1, ALDH2, ALDH3B1, ALDH4A1, ALDH6A1, ALDH7A1, ALDH8A1, ALDH9A1, ALDOA, ALDOB, ALPL, AMBP, AMN, AMY2A, ANG, ANGPTL2, ANGPTL6, ANK1, ANK3, ANKFY1, ANO6, ANPEP, ANXA1, ANXA11, ANXA13, ANXA2, ANXA3, ANXA4, ANXA5, ANXA6, ANXA7, AOC3, AOX1, AP1B1, AP1G1, AP2A1, AP2A2, AP2M1, APCS, APEH, APLP2, APMAP, APOA1, APOA2, APOA4, APOB, APOC1, APOC2, APOC3, APOD, APOE, APOH, APOL1, APOM, APP, APPL1, APPL2, APRT, AQP1, AQP2, AQP7, ARF3, ARF6, ARG1, ARHGAP1, ARHGDIA, ARHGDIB, ARHGEF10L, ARL13B, ARL15, ARL3, ARL8B, ARPC1A, ARPC1B, ARPC2, ARPC3, ARRDC1, ARSF, ART3, ASAH1, ASL, ASPA, ASPDH, ASS1, ATIC, ATP1A1, ATP1B1, ATP2A2, ATP2B1, ATP5F1A, ATP5F1B, ATP6AP2, ATP6V0A4, ATP6V0D1, ATP6V1A, ATP6V1B1, ATP6V1B2, ATP6V1C1, ATP6V1D, ATP6V1E1, ATP6V1G1, ATP6V1H, ATP8B1, ATRN, AZGP1, B2M, B3GNT2, B4GALT1, BAIAP2, BAIAP2L1, BASP1, BAX, BBOX1, BCAM, BCAP31, BDH2, BGN, BHMT, BHMT2, BID, BIN1, BKGD, BLMH, BLVRA, BLVRB, BOLA2, BPGM, BPHL, BPI, BPNT1, BRK1, BROX, BST1, BTD, C11orf52, C16orf89, C1QA, C1QB, C1QC, C1R, C1RL, C1S, C1orf116, C2, C3, C4A, C4B, C4BPB, C5, C6, C7, C8A, C8B, C8G, C9, CA1, CA12, CA2, CA4, CAB39, CACNA2D1, CAD, CALB1, CALM1, CALR, CAMK2D, CAMP, CAND1, CANX, CAP1, CAPG, CAPN1, CAPN5, CAPN7, CAPNS1, CAPS, CAPZA1, CAPZA2, CAT, CBR1, CC2D1A, CCT2, CCT3, CCT4, CCT5, CCT6A, CCT7, CCT8, CD14, CD151, CD177, CD2AP, CD300LG, CD44, CD55, CD59, CD5L, CD81, CD9, CDC37, CDC42, CDC42BPB, CDH1, CDH11, CDH13, CDH15, CDH16, CDH5, CDH6, CDHR2, CDHR5, CDK5, CEL, CEMIP2, CETP, CFB, CFH, CFHR1, CFHR2, CFHR5, CFI, CFL1, CFP, CHMP1A, CHMP1B, CHMP2A, CHMP2B, CHMP3, CHMP4A, CHMP4B, CHMP4C, CHMP5, CHMP6, CHP1, CILP2, CKB, CKM, CLCN5, CLCN7, CLDN10, CLDN2, CLEC3B, CLIC1, CLIC3, CLIC4, CLIC6, CLMP, CLN5, CLTA, CLTC, CLTRN, CLU, CMBL, CMPK1, CNDP1, CNDP2, CNP, CNTN1, COASY, COBLL1, COL14A1, COL15A1, COL18A1, COL1A2, COL4A1, COL4A2, COL6A1, COL6A2, COL6A3, COLEC11, COMP, COMT, COPA, COPB1, COPB2, CORO1A, CORO1B, CORO1C, COTL1, COX5A, CP, CPB2, CPE, CPM, CPN1, CPN2, CPNE1, CPNE3, CPNE8, CPQ, CR1, CRABP2, CRB2, CRHBP, CRIM1, CRIP2, CRNN, CRP, CRTAC1, CRYAB, CRYL1, CRYM, CRYZ, CS, CSE1L, CSF1, CSNK1A1, CSPG4, CST3, CST6, CSTB, CTNNA1, CTNNB1, CTSB, CTSD, CTSG, CTSH, CTSL, CTSZ, CTTN, CUBN, CUL1, CUL3, CXCL12, CYB5A, CYB5R3, CYBB, CYBRD1, CYFIP1, CYFIP2, CZIB, DAB2, DAG1, DBNL, DCN, DCTN2, DCXR, DDAH1, DDAH2, DDB1, DDC, DDR1, DDT, DDX1, DDX17, DEFA3, DEFB1, DERA, DHRS2, DHX15, DHX9, DIAPH1, DLD, DMBT1, DNAJA1, DNAJA2, DNASE1, DNM2, DNPEP, DNPH1, DOP1B, DPEP1, DPP3, DPP4, DPP7, DPT, DPYS, DPYSL2, DSG1, DSG2, DSG3, DSTN, DUSP23, DYNC1H1, DYNC1I2, ECH1, ECM1, EEF1A1, EEF1D, EEF1G, EEF2, EFEMP1, EFNA1, EFNB1, EGF, EHD1, EHD4, EHHADH, EIF2S1, EIF3B, EIF3F, EIF3I, EIF3L, EIF4A1, EIF5A, EIF6, ELOC, EML2, ENDOD1, ENG, ENO1, ENOPH1, ENPP2, ENPP6, ENTPD3, ENTPD5, EPB41, EPB41L1, EPCAM, EPHA1, EPHA7, EPHB4, EPHB6, EPHX2, EPPK1, EPRS1, EPS8, EPS8L1, EPS8L2, ERLIN2, ERP44, ESD, EVPL, EZR, F10, F11, F11R, F13A1, F2, F5, F7, FABP1, FABP3, FABP4, FABP5, FAH, FAM151A, FAM3C, FASN, FAT4, FBLN1, FBLN5, FBLN7, FBP1, FCGBP, FCGR3A, FCN2, FCN3, FCSK, FDPS, FERMT3, FGA, FGB, FGG, FGL2, FHL1, FKBP4, FLG, FLII, FLNA, FLOT1, FLOT2, FN1, FN3K, FN3KRP, FOLH1, FOLR1, FREM2, FRK, FSCN1, FTCD, FTH1, FTL, FUCA1, FUCA2, G6PD, GAA, GALC, GALE, GALK1, GALM, GALNT7, GAMT, GANAB, GAPDH, GART, GAS6, GATM, GBE1, GC, GCA, GCLC, GDA, GDF15, GDI1, GDI2, GDPD3, GFPT1, GFUS, GGACT, GGH, GGT1, GIPC1, GIPC2, GLA, GLB1, GLG1, GLIPR2, GLMP, GLO1, GLOD4, GLRX, GM2A, GMDS, GMFG, GMPPA, GMPPB, GMPR2, GNA11, GNA13, GNAI1, GNAI2, GNAI3, GNAQ, GNAS, GNB1, GNB2, GNG12, GNG5, GNPDA1, GOT1, GOT2, GP2, GP5, GPC1, GPC3, GPC4, GPD1, GPD1L, GPI, GPLD1, GPR180, GPRC5A, GPRC5B, GPRC5C, GPS1, GPT, GPX1, GPX3, GPX4, GRB2, GRHPR, GRN, GSN, GSR, GSS, GSTA1, GSTA2, GSTK1, GSTM1, GSTM3, GSTO1, GSTP1, GSTT1, GUCA2A, GUSB, GYG1, GYS1, H1-0, H1-4, H1-5, H2AC6, H2BC21, H2BC5, H3-7, HAAO, HABP2, HADHA, HADHB, HAGH, HAMP, HBB, HBD, HBG2, HDHD3, HEBP1, HEXA, HEXB, HGD, HGS, HIBCH, HINT1, HK1, HK3, HLA-A, HLA-B, HLA-DMB, HNMT, HNRNPA2B1, HNRNPA3, HNRNPD, HNRNPH1, HNRNPL, HP, HP1BP3, HPD, HPGD, HPN, HPR, HPX, HRNR, HSP90AA1, HSP90AB1, HSPA1B, HSPA2, HSPA4, HSPA5, HSPA8, HSPA9, HSPB1, HSPD1, HSPG2, HSPH1, HUWE1, HYAL1, IDH1, IDH2, IGF2, IGF2R, IGFALS, IGFBP2, IGFBP3, IGFBP4, IGFBP7, IGSF8, ILF3, ILK, IMPDH2, IPO5, IQGAP1, ISLR, IST1, ITCH, ITGA2B, ITGA3, ITGA6, ITGAM, ITGAV, ITGB1, ITGB2, ITGB3, ITIH1, ITIH2, ITIH3, ITLN1, ITM2B, JCHAIN, JUP, KCNJ1, KHK, KIF12, KIF5B, KIRREL1, KL, KLK3, KLKB1, KNG1, KPNB1, KRT1, KRT10, KRT13, KRT14, KRT16, KRT18, KRT2, KRT4, KRT5, KRT6A, KRT7, KRT8, KRT9, LAMA5, LAMB1, LAMB2, LAMC1, LAMP1, LAMP2, LAMTOR1, LAMTOR5, LANCL1, LAP3, LASP1, LBP, LCAT, LDHA, LDHB, LGALS1, LGALS3, LGALS3BP, LGALS7, LGALS9, LIN7C, LMAN1, LMAN2, LMBRD1, LMNA, LPA, LPL, LRBA, LRG1, LRP1, LRP2, LRRC15, LRRC47, LRRC57, LSM11, LSR, LTA4H, LTBP1, LTBP2, LTF, LUM, LY6D, LYN, LYNX1, LYPLA1, LYPLA2, LYZ, MACROH2A1, MACROH2A2, MAN1A1, MAN2A1, MAPK1, MASP1, MASP2, MAT2A, MAT2B, MB, MBTPS1, MDH1, MDH2, MEGF8, MELTF, MGAM, MGAT1, MGAT5, MIF, MINPP1, MITD1, MLEC, MME, MMP7, MMP9, MMRN2, MNDA, MOB1A, MPI, MPO, MPST, MRI1, MSLN, MSN, MSRA, MT1G, MTAP, MTHFD1, MUC1, MUC13, MUC4, MUC5AC, MVB12A, MVP, MXRA5, MXRA8, MYDGF, MYH10, MYH14, MYH9, MYL6, MYO1B, MYO1C, MYO1D, MYO6, MYOC, MYOF, NAGA, NAGK, NAGLU, NANS, NAP1L4, NAPA, NAPG, NAPRT, NAPSA, NARS1, NAXE, NCCRP1, NCKAP1, NDRG1, NDRG2, NECTIN2, NECTIN4, NEU1, NHERF1, NHERF2, NIBAN1, NIBAN2, NID1, NIT1, NIT2, NME1, NONO, NPC1, NPEPPS, NPHS1, NPHS2, NPM1, NPNT, NRAS, NSF, NT5C, NT5E, NUCB1, NUCLEOLIN, NUTF2, OAF, OGN, OLA1, OLFM4, OPLAH, ORM1, ORM2, OSBP, OTUB1, P2RX4, P4HB, PA2G4, PABPC1, PACSIN2, PACSIN3, PAFAH1B1, PAFAH1B3, PAH, PAICS, PAK2, PAK4, PALS1, PAM, PAPPA2, PARD6B, PARK7, PARP4, PATJ, PBLD, PCBD1, PCBP1, PCDH1, PCDH12, PCDHGC3, PCK1, PCK2, PCMT1, PCOLCE, PCYOX1, PCYT2, PDCD10, PDCD6, PDCD6IP, PDIA3, PDIA6, PDLIM1, PDXK, PDXP, PDZK1, PDZK1IP1, PEBP1, PEF1, PEPD, PFKL, PFKM, PFN1, PFN2, PGAM1, PGAP6, PGC, PGD, PGK1, PGLS, PGLYRP1, PGLYRP2, PGM1, PGM2, PGP, PHB1, PI16, PIGR, PIP, PITHD1, PITPNA, PKD2, PKHD1, PKLR, PKM, PLA2G15, PLAU, PLBD2, PLCD1, PLCG2, PLD3, PLEC, PLEKHB2, PLG, PLIN3, PLOD1, PLS1, PLS3, PLSCR1, PLTP, PLXNB2, PNP, PNPO, PODXL, POMGNT1, PON1, PPA1, PPIA, PPIB, PPL, PPP1CA, PPP1CB, PPP1R7, PPP2CA, PPP2R1A, PPP2R2A, PPT1, PRCP, PRDX1, PRDX2, PRDX5, PRDX6, PREP, PRKAR2A, PRKCA, PRKCD, PRKCSH, PRKDC, PRMT5, PROC, PROCR, PROM1, PROM2, PROS1, PROZ, PRPF19, PRSS8, PSAP, PSAT1, PSCA, PSMA1, PSMA2, PSMA3, PSMA4, PSMA5, PSMA6, PSMA7, PSMB1, PSMB10, PSMB2, PSMB3, PSMB4, PSMB5, PSMB6, PSMB7, PSMB8, PSMB9, PSMC1, PSMC2, PSMC3, PSMC4, PSMC5, PSMC6, PSMD1, PSMD11, PSMD12, PSMD13, PSMD14, PSMD3, PSMD5, PSMD6, PSMD7, PSME2, PSMF1, PTER, PTGDS, PTGES3, PTGFRN, PTGR1, PTPN13, PTPN23, PTPN6, PTPRG, PTPRJ, PTPRO, PTPRS, PTTG1IP, PTX3, PVR, PYGB, PYGL, PZP, QDPR, QPCT, QPRT, QSOX1, RAB10, RAB11B, RAB13, RAB14, RAB18, RAB1A, RAB1B, RAB21, RAB27B, RAB29, RAB2A, RAB34, RAB35, RAB3D, RAB5A, RAB5B, RAB5C, RAB6A, RAB7A, RAB8A, RAB8B, RAC1, RAC2, RACK1, RALA, RALB, RAN, RAP1A, RAPGEF3, RARRES2, RARS1, RBBP9, RBP4, RBP5, RDX, RENBP, RETN, RGN, RHOA, RHOB, RHOC, RHOG, RIDA, RNASE1, RNASE2, RNASET2, RNH1, RNPEP, ROBO4, RP2, RPL10, RPL10A, RPL11, RPL13, RPL13A, RPL14, RPL15, RPL17, RPL18, RPL18A, RPL19, RPL21, RPL23, RPL23A, RPL24, RPL27, RPL28, RPL29, RPL30, RPL31, RPL32, RPL34, RPL35, RPL35A, RPL36, RPL4, RPL5, RPL6, RPL7, RPL7A, RPL8, RPL9, RPN1, RPS10, RPS11, RPS12, RPS13, RPS14, RPS16, RPS18, RPS19, RPS20, RPS23, RPS24, RPS25, RPS27, RPS27A, RPS3, RPS3A, RPS4X, RPS5, RPS6, RPS6KA3, RPS7, RPS8, RPS9, RRAS2, RTCB, RUVBL1, RUVBL2, S100A10, S100A11, S100A12, S100A16, S100A6, S100A8, S100A9, S100P, SAA1, SAA2, SAA4, SAMM50, SCAMP2, SCAMP3, SCARB2, SCEL, SCGB1A1, SCIN, SCPEP1, SCRN1, SCRN2, SCUBE2, SDCBP, SDCBP2, SDF4, SEC23B, SEC31A, SECTM1, SELENBP1, SELENOP, SEMA5A, SEMG1, SEMG2, SEPTIN2, SEPTIN7, SEPTIN8, SERINC1, SERPINA10, SERPINA3, SERPINA4, SERPINA5, SERPINA6, SERPINA7, SERPINB1, SERPINB13, SERPINB3, SERPINB5, SERPINB6, SERPINC1, SERPIND1, SERPINF1, SERPINF2, SERPING1, SERPINI1, SFN, SFPQ, SFRP1, SGCE, SGSH, SH3BGRL3, SH3GL1, SHBG, SHMT1, SHPK, SLC12A1, SLC12A3, SLC13A2, SLC13A3, SLC17A3, SLC17A5, SLC1A1, SLC22A11, SLC22A12, SLC22A13, SLC22A2, SLC22A5, SLC22A6, SLC22A8, SLC23A1, SLC2A1, SLC2A2, SLC2A5, SLC34A1, SLC36A2, SLC3A1, SLC44A1, SLC44A2, SLC44A4, SLC47A1, SLC4A1, SLC5A1, SLC5A10, SLC5A12, SLC5A2, SLC6A19, SLC7A8, SLCO4C1, SLITRK1, SLK, SLPI, SLURP1, SMIM24, SMIM5, SMO, SMPD1, SMPDL3B, SMS, SNAP23, SND1, SNF8, SNRNP200, SNX1, SNX12, SNX18, SNX2, SNX3, SNX5, SNX6, SNX9, SOD1, SOD3, SORD, SORL1, SORT1, SPAG9, SPARCL1, SPAST, SPINK1, SPINK5, SPINT1, SPINT2, SPON2, SPP1, SPP2, SPR, SPTA1, SPTB, SPTBN1, SPTBN2, SRC, SRI, SSH3, ST13, ST14, ST3GAL6, ST6GAL1, STAMBP, STK24, STOM, STRADB, STRAP, STUB1, STX12, STX3, STX7, STXBP2, SUCLG1, SULF2, SUSD2, SYTL1, TACSTD2, TAGLN2, TALDO1, TAOK3, TARS1, TBCA, TCP1, TF, TFRC, TGFBI, TGFBR3, TGM2, TGM4, THBS1, THBS4, THOP1, THY1, TIMP1, TINAGL1, TJP2, TKFC, TKT, TLN1, TM7SF3, TMED10, TMEM106B, TMEM192, TMEM63A, TMPRSS2, TMSB4X, TMT1A, TNXB, TOLLIP, TOM1, TOM1L1, TOM1L2, TOR1AIP2, TPI1, TPM3, TPMT, TPP1, TPP2, TPT1, TREH, TRHDE, TRIM28, TRIM47, TRPV5, TSG101, TSKU, TSN, TSPAN1, TSPAN14, TSPAN6, TSPAN9, TST, TSTD1, TTC38, TTLL12, TTR, TTYH3, TUBA1B, TUBA1C, TUBA4A, TUBB, TUBB2B, TUBB4B, TWF1, TXN, TXNDC17, TXNL1, UBA1, UBE2NL, UBR4, UBTD1, UCHL1, UEVLD, UGDH, UGP2, ULK3, UMOD, UPK1A, UPK1B, UPK2, UPK3A, UQCRC2, USO1, USP5, USP9X, VAMP3, VAMP8, VARS1, VASN, VASP, VAT1, VCAM1, VCL, VCP, VDAC1, VDAC2, VGF, VIL1, VIM, VMO1, VNN1, VNN2, VPS26A, VPS28, VPS36, VPS37B, VPS37C, VPS37D, VPS4A, VPS4B, VTA1, VTCN1, VTN, VWA1, VWF, WARS1, WASF2, WDR1, WFDC2, XPNPEP2, XPO7, XRCC5, XRCC6, YES1, YWHAB, YWHAE, YWHAG, YWHAH, YWHAQ, YWHAZ, ZDHHC1, ZFYVE19
Column: JEV2-10-e12026-s010.xlsx-Comparisson_to_Oeyen-Gene_Timepoint_A; JEV2-10-e12026-s010.xlsx-Comparisson_to_Oeyen-Dhondt_OL-Gene_Timepoint_A
Caption: Supplementary information Table S1  Click here for additional data file

Genes (660): ABCB1, ABHD14B, ABI1, ACAT2, ACE, ACE2, ACO1, ACP2, ACP3, ACSL4, ACTB, ACTBL2, ACTC1, ACTN4, ACTR3, ACY1, ADAM9, ADGRF1, ADGRG2, ADH1C, ADH5, ADIRF, AGRN, AHCY, AIDA, AKR1A1, AKR1B1, AKR1C3, AKR7A2, ALB, ALDH1A1, ALDH3B1, ALDOA, ALDOB, ALDOC, ALPI, AMBP, ANKFY1, ANKRD50, ANPEP, ANXA1, ANXA10, ANXA11, ANXA2, ANXA3, ANXA4, ANXA5, ANXA6, ANXA7, APC2, APOA1, APOD, APPL1, APPL2, APRT, AQP1, AQP2, AQP7, ARF3, ARF6, ARHGAP1, ARHGAP18, ARHGDIA, ARHGDIB, ARL13B, ARL15, ARL3, ARRDC1, ASAH1, ASS1, ATIC, ATP12A, ATP1A1, ATP1B1, ATP6V0A4, ATP6V1A, ATP6V1B1, ATP6V1B2, ATP6V1D, ATP6V1E1, ATP6V1H, ATRN, AZGP1, BAIAP2, BAIAP2L1, BASP1, BBOX1, BCAM, BCAS1, BDH2, BHMT, BKGD, BLVRB, BROX, BST1, C11orf52, C19orf73, C1orf116, CA2, CA4, CAB39, CACNA2D1, CACNA2D2, CALB1, CALM1, CAP1, CAPG, CAPN1, CAPN5, CAPN6, CAPN7, CAPNS1, CAPS, CAPZA1, CAPZA2, CAPZB, CASP1, CAT, CBR1, CC2D1A, CCM2, CCT3, CCT7, CCT8, CD2AP, CD55, CD59, CD81, CD9, CDC37, CDC42, CDC42SE2, CDHR5, CDS2, CEACAM1, CFAP157, CFL1, CHMP1A, CHMP1B, CHMP2A, CHMP2B, CHMP3, CHMP4A, CHMP4B, CHMP4C, CHMP5, CHMP6, CHP1, CIB1, CILK1, CKB, CLIC1, CLIC3, CLIC6, CLU, CMBL, CMPK1, CNDP2, CNP, COL18A1, COL6A3, COMT, CORO1B, CPM, CPNE1, CPNE2, CPNE3, CPNE5, CPNE8, CR1, CRABP2, CRB2, CRIP2, CRK, CRYAB, CRYL1, CRYZ, CSPP1, CSTB, CTTN, CUBN, CUTA, CYBRD1, CYFIP2, CYS1, DBI, DBNL, DCXR, DDAH1, DDAH2, DDT, DEFA1, DHX9, DMBT1, DNAH7, DNAJA1, DPEP1, DPH5, DPP3, DPP4, DSG1, DSTN, EEF1A1, EEF2, EFNB1, EGF, EHD1, EHD3, EHD4, EIF5A, EIF6, ENO1, ENPEP, ENPP6, EPN1, EPS8, EPS8L1, EPS8L2, ESD, EVPL, EZR, FABP3, FAM13C, FAM151A, FASN, FBP1, FCGBP, FLOT1, FLOT2, FOLR1, FRK, FTL, GALM, GALNS, GAMT, GAPDH, GATD1, GCA, GDI1, GDI2, GGACT, GGT1, GLIPR2, GLO1, GLOD4, GLRX, GLYCTK, GNA11, GNA13, GNA14, GNAI1, GNAI2, GNAI3, GNAQ, GNAS, GNB1, GNB2, GNB4, GNG12, GNG5, GOT1, GP2, GPD1, GPD1L, GPI, GPRC5A, GPRC5B, GPRC5C, GPX4, GRB7, GRHPR, GSN, GSR, GSTA2, GSTO1, GSTP1, HEBP1, HEBP2, HINT1, HLA-DMA, HLA-DMB, HNMT, HPGD, HPN, HSF2BP, HSP90AA1, HSP90AB1, HSPA1B, HSPA2, HSPA4, HSPA6, HSPA8, HSPB1, IDH1, IGFBP7, IGLL5, IQGAP1, IST1, ITCH, ITGA3, ITGAV, ITGB1, ITGB5, ITM2B, KCTD12, KIF12, KIF3A, KIF3B, KIF5B, KIFAP3, KLK1, KLK3, KRAS, KRIT1, KRT1, KRT10, KRT14, KRT16, KRT2, KRT5, KRT6A, KRT6B, KRT84, KRT9, LAMP1, LAMP2, LAMTOR1, LASP1, LCK, LCP1, LDHA, LDHAL6B, LDHB, LGALS3, LGALS3BP, LIN7C, LRP2, LRRC47, LRRC57, LRRK2, LYN, LYPLA1, MARCKS, MDH1, MEAK7, MEGF8, MELTF, MGAM, MIF, MITD1, MME, MPI, MPST, MRGPRF, MRPS12, MSN, MT1G, MUC1, MUC13, MUC5B, MUC6, MVB12A, MVB12B, MYH7B, MYH9, MYL6, MYO1B, MYO1C, MYO1D, NAPG, NAPSA, NCKAP1, NDRG1, NEDD4L, NHERF1, NHERF2, NIBAN2, NIPAL4, NIT2, NKX1-1, NME1, NOCT, NPEPPS, NPHS2, NQO2, NRAS, NUAK2, NUBP2, NUDCD2, OLA1, OLFM4, OTUB1, OXSR1, P2RX4, PACSIN2, PACSIN3, PAFAH1B2, PAFAH1B3, PAK4, PALS1, PARD3B, PARD6B, PARK7, PATJ, PCBP1, PCDHGB4, PCK1, PCMT1, PDCD10, PDCD6, PDCD6IP, PDE8A, PDXK, PDZK1, PEBP1, PEF1, PEPD, PFN1, PGAM1, PGK1, PGLS, PIP, PKD2, PKHD1, PKM, PLCB3, PLCD1, PLCG2, PLS1, PLSCR1, PNP, PODXL, PPIA, PPL, PPP1CA, PPP1R21, PPP1R7, PPP2R1A, PRDX1, PRDX2, PRDX5, PRDX6, PRKAR2A, PRKCD, PROM1, PROM2, PRSS1, PRSS8, PRXL2B, PSCA, PSMD9, PTGR1, PTPN11, PTPN13, PTPN23, PTPRJ, PTPRO, PTTG1IP, QDPR, RAB11B, RAB11FIP2, RAB11FIP5, RAB13, RAB14, RAB17, RAB1A, RAB21, RAB27B, RAB34, RAB35, RAB5A, RAB5B, RAB5C, RAB7A, RAB8A, RAB8B, RAC1, RALA, RALB, RAP1A, RAP1B, RAP2B, RAPGEF3, RBL1, RDX, REPS2, RHCG, RHOA, RHOB, RHOG, RIDA, RIPOR1, RNFT2, RNH1, RP2, RPE, RPLP1, RPS27A, RRAS, RRAS2, S100A11, S100A14, S100A4, S100A6, S100P, SCIN, SDCBP, SDCBP2, SDSL, SELENBP1, SEMG1, SEMG2, SEPTIN2, SEPTIN8, SERINC5, SERPINA1, SERPINA5, SH3BGRL, SH3BGRL3, SH3BP4, SH3GL1, SHANK2, SHMT1, SIPA1L3, SLC12A1, SLC12A3, SLC1A1, SLC1A5, SLC22A8, SLC26A4, SLC2A5, SLC3A1, SLC3A2, SLC44A2, SLC44A4, SLC47A1, SLC5A2, SLC6A19, SLCO4C1, SLK, SMAD9, SMC3, SMIM22, SMIM24, SMIM5, SMO, SMPDL3B, SNAP23, SNCG, SNF8, SNX12, SNX18, SOD1, SORD, SPAG16, SPAST, SPINT1, SPINT2, SPP1, SRC, SRI, ST13, STAMBP, STK11, STK24, STOM, STOML3, STON2, STRADB, STX3, STX7, STXBP1, STXBP2, SUSD2, SVIP, SYNE1, SYTL2, TAGLN2, TAOK1, TBC1D10A, TF, THY1, TKFC, TKT, TMBIM1, TMC5, TMPRSS2, TOGARAM1, TOLLIP, TOM1, TOM1L1, TOM1L2, TPI1, TPM3, TPP1, TRAP1, TREH, TRIL, TRIM47, TRIOBP, TRPV5, TSG101, TSPAN1, TSPAN4, TUBA1B, TUBA4A, TUBB, TUBB4A, TUBB4B, TXN, TXNDC17, TXNRD1, UBA1, UBE2D3, UBE2NL, UBTD1, UBXN6, UCHL1, UCHL3, UEVLD, UGDH, ULK3, UMOD, UPK1A, UPK2, UPK3A, USP14, USP5, VASN, VAT1, VCL, VCP, VPS13C, VPS25, VPS28, VPS36, VPS37B, VPS37C, VPS37D, VPS4A, VPS4B, VPS50, VTA1, VTN, WASF2, WASL, WDR1, WDR90, WNT7A, XPNPEP2, XPNPEP3, YES1, YWHAB, YWHAE, YWHAG, YWHAH, YWHAQ, YWHAZ, ZDHHC1, ZNRF2
Column: JEV2-10-e12026-s010.xlsx-Comparisson_to_Oeyen-Gene_Oeyen_et_al; JEV2-10-e12026-s010.xlsx-Comparisson_Oeyen_to_Dhondt-Gene_Oeyen_et_al
Caption: Supplementary information Table S1  Click here for additional data file

Genes (1485): A1BG, A2M, A2ML1, AARS1, ABCB1, ABCE1, ABHD14B, ABI1, ACAA2, ACAT1, ACAT2, ACE, ACE2, ACO2, ACP2, ACP3, ACSL1, ACTC1, ACTG1, ACTN1, ACTN4, ACTR1A, ACTR2, ACTR3, ACY1, ADAM10, ADAM9, ADGRG1, ADH1B, ADH5, ADH6, ADSL, ADSS2, AFM, AGL, AGO2, AGRN, AGT, AHCY, AHCYL1, AHNAK, AHSG, AIFM1, AIMP1, AIMP2, AK1, AKR1A1, AKR1B1, AKR1B10, AKR1C1, AKR1C2, AKR1C3, AKR1D1, AKR7A2, AKR7A3, ALAD, ALB, ALDH16A1, ALDH1A1, ALDH1L1, ALDH2, ALDH3B1, ALDH4A1, ALDH6A1, ALDH7A1, ALDH8A1, ALDH9A1, ALDOA, ALDOB, ALPL, AMBP, AMN, AMY2A, ANG, ANGPTL2, ANGPTL6, ANK1, ANK3, ANO6, ANPEP, ANXA1, ANXA11, ANXA13, ANXA3, ANXA4, ANXA5, ANXA6, ANXA7, AOC3, AOX1, AP1B1, AP1G1, AP2A1, AP2A2, AP2M1, APCS, APEH, APLP2, APMAP, APOA1, APOA2, APOA4, APOB, APOC1, APOC2, APOC3, APOD, APOE, APOH, APOL1, APOM, APP, APPL1, APPL2, APRT, AQP1, AQP2, ARF6, ARG1, ARHGAP1, ARHGDIA, ARHGDIB, ARHGEF10L, ARL13B, ARL15, ARL3, ARL8B, ARPC1A, ARPC1B, ARPC2, ARPC3, ARPC4, ARRDC1, ARSA, ARSF, ART3, ASAH1, ASL, ASPA, ASPDH, ATIC, ATP1A1, ATP1B1, ATP2A2, ATP2B1, ATP5F1A, ATP5F1B, ATP6AP1, ATP6AP2, ATP6V0A4, ATP6V0D1, ATP6V1A, ATP6V1B2, ATP6V1C1, ATP6V1D, ATP6V1E1, ATP6V1G1, ATP6V1H, ATP8B1, ATRN, AZGP1, B2M, B3GNT2, B4GALT1, BAIAP2, BAIAP2L1, BASP1, BAX, BBOX1, BCAM, BCAP31, BDH2, BGN, BHMT, BHMT2, BID, BIN1, BKGD, BLMH, BLVRA, BLVRB, BOLA2, BPGM, BPHL, BPI, BPNT1, BRK1, BROX, BST1, BTD, C11orf52, C16orf89, C1QA, C1QB, C1QC, C1R, C1RL, C1S, C1orf116, C2, C3, C4A, C4B, C4BPB, C5, C6, C7, C8A, C8B, C8G, C9, CA1, CA12, CA2, CA4, CAB39, CAD, CALB1, CALR, CAMK2D, CAMP, CAND1, CANX, CAP1, CAPG, CAPN1, CAPN5, CAPN7, CAPNS1, CAPZA1, CAPZA2, CAT, CBR1, CC2D1A, CCT2, CCT3, CCT4, CCT5, CCT6A, CCT7, CCT8, CD14, CD151, CD177, CD2AP, CD300LG, CD44, CD55, CD59, CD5L, CD81, CDC37, CDC42, CDC42BPB, CDH1, CDH11, CDH13, CDH15, CDH16, CDH5, CDH6, CDHR2, CDK5, CEL, CEMIP2, CETP, CFB, CFH, CFHR1, CFHR2, CFHR5, CFI, CFL1, CFP, CHMP1A, CHMP1B, CHMP2A, CHMP2B, CHMP3, CHMP4A, CHMP4B, CHMP4C, CHMP5, CHMP6, CHP1, CILP2, CKB, CKM, CLCN5, CLCN7, CLDN10, CLDN2, CLEC3B, CLIC1, CLIC3, CLIC4, CLIC6, CLMP, CLN5, CLTA, CLTC, CLTRN, CLU, CMBL, CNDP1, CNDP2, CNP, CNTN1, COASY, COBLL1, COL14A1, COL15A1, COL18A1, COL1A2, COL4A1, COL4A2, COL6A1, COL6A2, COL6A3, COLEC11, COMP, COMT, COPA, COPB1, COPB2, CORO1A, CORO1C, COTL1, COX5A, CP, CPB2, CPE, CPM, CPN1, CPN2, CPNE1, CPNE3, CPNE8, CPQ, CR1, CRABP2, CRB2, CRHBP, CRIM1, CRIP2, CRNN, CRP, CRTAC1, CRYAB, CRYL1, CRYM, CRYZ, CS, CSE1L, CSF1, CSNK1A1, CSPG4, CST3, CST6, CSTB, CTNNA1, CTNNB1, CTSB, CTSD, CTSG, CTSH, CTSL, CTSZ, CUBN, CUL1, CUL3, CXCL12, CYB5A, CYB5R3, CYBB, CYBRD1, CYFIP1, CZIB, DAB2, DAG1, DARS1, DBNL, DCN, DCTN1, DCTN2, DCXR, DDAH1, DDAH2, DDB1, DDC, DDR1, DDX1, DDX17, DDX3X, DEFA3, DEFB1, DERA, DHRS2, DHX15, DHX9, DIAPH1, DLD, DMBT1, DNAJA1, DNAJA2, DNASE1, DNM2, DNPEP, DNPH1, DOP1B, DPEP1, DPP4, DPP7, DPT, DPYS, DPYSL2, DSG1, DSG2, DSG3, DSTN, DUSP23, DYNC1H1, DYNC1I2, ECH1, ECM1, EEF1D, EEF1G, EEF2, EFEMP1, EFNA1, EFNB1, EGF, EHD1, EHD4, EHHADH, EIF2S1, EIF3B, EIF3C, EIF3E, EIF3F, EIF3I, EIF3L, EIF4A1, EIF6, ELOC, EML2, ENDOD1, ENG, ENO1, ENOPH1, ENPP2, ENPP3, ENPP6, ENTPD3, ENTPD5, EPB41, EPB41L1, EPCAM, EPHA1, EPHA7, EPHB4, EPHB6, EPHX2, EPPK1, EPRS1, EPS8, EPS8L1, EPS8L2, ERLIN2, ERP44, ESD, EVPL, F10, F11, F11R, F13A1, F2, F5, F7, F9, FABP1, FABP3, FABP4, FABP5, FAH, FAM151A, FAM3C, FARSB, FASN, FAT4, FBLN1, FBLN2, FBLN5, FBLN7, FBP1, FCGBP, FCGR3A, FCN2, FCN3, FCSK, FDPS, FERMT3, FGA, FGB, FGG, FGL2, FHL1, FKBP4, FLG, FLII, FLNA, FLOT1, FLOT2, FN1, FN3K, FN3KRP, FOLH1, FOLR1, FREM2, FRK, FSCN1, FTCD, FTH1, FUCA1, FUCA2, G6PD, GAA, GALC, GALE, GALK1, GALM, GALNT7, GAMT, GANAB, GAPDH, GART, GAS6, GATM, GBE1, GC, GCA, GCLC, GCN1, GDA, GDF15, GDI1, GDI2, GDPD3, GFPT1, GFUS, GGACT, GGH, GIPC1, GIPC2, GLA, GLB1, GLG1, GLIPR2, GLMP, GLO1, GLOD4, GLRX, GLUL, GM2A, GMDS, GMFG, GMPPA, GMPPB, GMPR2, GNA11, GNA13, GNAI1, GNAI3, GNAQ, GNAS, GNB1, GNB2, GNG12, GNG5, GNPDA1, GOT1, GOT2, GP2, GP5, GPC1, GPC3, GPC4, GPD1, GPD1L, GPI, GPLD1, GPR180, GPRC5A, GPRC5B, GPRC5C, GPS1, GPT, GPX1, GPX3, GPX4, GRB2, GRHPR, GRN, GSN, GSPT1, GSR, GSS, GSTA1, GSTA2, GSTK1, GSTM1, GSTM3, GSTO1, GSTP1, GSTT1, GUCA2A, GUSB, GYG1, GYS1, H1-0, H1-4, H1-5, H2AC20, H2AC6, H2BC21, H2BC5, H3-7, HAAO, HABP2, HADHA, HADHB, HAGH, HAMP, HBA1, HBB, HBD, HBG2, HDAC6, HDHD3, HEBP1, HEXA, HEXB, HGD, HGS, HIBCH, HINT1, HK1, HK3, HLA-A, HLA-B, HLA-DMB, HLA-DRB1, HMCN1, HNMT, HNRNPA2B1, HNRNPA3, HNRNPD, HNRNPH1, HNRNPK, HNRNPL, HP, HP1BP3, HPD, HPGD, HPN, HPR, HPX, HRNR, HSP90AA1, HSP90AB1, HSPA1A, HSPA2, HSPA4, HSPA5, HSPA8, HSPA9, HSPB1, HSPD1, HSPG2, HSPH1, HUWE1, HYAL1, IDH1, IDH2, IGF2, IGF2R, IGFALS, IGFBP2, IGFBP3, IGFBP4, IGFBP7, IGSF8, ILF3, ILK, IMPDH2, IPO5, IQGAP1, ISLR, IST1, ITCH, ITGA2B, ITGA3, ITGA6, ITGAM, ITGAV, ITGB1, ITGB2, ITGB3, ITIH1, ITIH2, ITIH3, ITIH4, ITLN1, ITM2B, JCHAIN, JUP, KCNJ1, KHK, KIF12, KIF5B, KIRREL1, KL, KLKB1, KNG1, KPNB1, KRT1, KRT10, KRT13, KRT14, KRT16, KRT18, KRT2, KRT4, KRT5, KRT6A, KRT7, KRT8, KRT9, LAMA5, LAMB1, LAMB2, LAMC1, LAMP1, LAMP2, LAMTOR1, LAMTOR5, LANCL1, LAP3, LASP1, LBP, LCAT, LCN2, LDHA, LDHB, LGALS1, LGALS3, LGALS3BP, LGALS7, LGALS9, LIN7C, LMAN1, LMAN2, LMBRD1, LMNA, LPA, LPL, LRBA, LRG1, LRP1, LRP2, LRRC15, LRRC47, LRRC57, LSM11, LSR, LTA4H, LTBP1, LTBP2, LTF, LUM, LY6D, LYN, LYNX1, LYPLA1, LYPLA2, LYZ, MACROH2A1, MACROH2A2, MAN1A1, MAN2A1, MAPK1, MASP1, MASP2, MAT2A, MAT2B, MB, MBTPS1, MDH1, MDH2, MEGF8, MELTF, MGAM, MGAT1, MGAT5, MIF, MINPP1, MITD1, MLEC, MME, MMP7, MMP9, MMRN2, MNDA, MOB1A, MPI, MPO, MPST, MRI1, MSLN, MSN, MSRA, MT1G, MTAP, MTHFD1, MUC1, MUC13, MUC4, MUC5AC, MVB12A, MVP, MXRA5, MXRA8, MYDGF, MYH10, MYH14, MYH9, MYL6, MYO1B, MYO1C, MYO6, MYOC, MYOF, NAGA, NAGK, NAGLU, NAMPT, NANS, NAP1L4, NAPA, NAPG, NAPRT, NAPSA, NARS1, NAXE, NCCRP1, NCKAP1, NDRG1, NDRG2, NECTIN2, NECTIN4, NEU1, NHERF1, NHERF2, NIBAN1, NIBAN2, NID1, NIT1, NIT2, NONO, NPC1, NPEPPS, NPHS1, NPHS2, NPM1, NPNT, NRAS, NSF, NT5C, NT5E, NUCB1, NUCLEOLIN, NUTF2, OAF, OGN, OLFM4, OPLAH, ORM1, ORM2, OSBP, P2RX4, P4HB, PA2G4, PABPC1, PACSIN2, PACSIN3, PAFAH1B1, PAFAH1B3, PAH, PAICS, PAK2, PAK4, PALS1, PAM, PAPPA2, PARD6B, PARK7, PARP4, PATJ, PBLD, PCBD1, PCBP1, PCBP2, PCDH1, PCDH12, PCDHGC3, PCK1, PCK2, PCMT1, PCOLCE, PCYOX1, PCYT2, PDCD10, PDCD6, PDCD6IP, PDIA3, PDIA6, PDLIM1, PDXK, PDXP, PDZK1, PDZK1IP1, PEBP1, PEF1, PEPD, PFKL, PFKM, PFKP, PFN1, PFN2, PGAM1, PGAP6, PGC, PGD, PGK1, PGLS, PGLYRP1, PGLYRP2, PGM1, PGM2, PGP, PHB1, PI16, PIGR, PIP, PITHD1, PITPNA, PKD2, PKHD1, PKLR, PLA2G15, PLAU, PLBD2, PLCD1, PLCG2, PLD3, PLEC, PLEKHB2, PLG, PLIN3, PLOD1, PLOD3, PLS1, PLS3, PLSCR1, PLTP, PLXNB2, PNP, PNPO, PODXL, POMGNT1, PON1, PPA1, PPIA, PPIB, PPL, PPP1CA, PPP1CB, PPP1R7, PPP2CA, PPP2R1A, PPP2R2A, PPT1, PRCP, PRDX1, PRDX2, PRDX5, PRDX6, PREP, PRKAR2A, PRKCA, PRKCD, PRKCSH, PRKDC, PRMT5, PROC, PROCR, PROM1, PROM2, PROS1, PROZ, PRPF19, PRPS1, PRSS8, PSAP, PSAT1, PSCA, PSMA1, PSMA2, PSMA3, PSMA4, PSMA5, PSMA6, PSMA7, PSMB1, PSMB10, PSMB2, PSMB3, PSMB4, PSMB5, PSMB6, PSMB7, PSMB8, PSMB9, PSMC1, PSMC2, PSMC3, PSMC4, PSMC5, PSMC6, PSMD1, PSMD11, PSMD12, PSMD13, PSMD14, PSMD3, PSMD5, PSMD6, PSMD7, PSME2, PSMF1, PTER, PTGDS, PTGES3, PTGFRN, PTGR1, PTPA, PTPN13, PTPN23, PTPN6, PTPRG, PTPRJ, PTPRO, PTPRS, PTTG1IP, PTX3, PVR, PYGB, PYGL, PZP, QDPR, QPCT, QPRT, QSOX1, RAB10, RAB13, RAB14, RAB18, RAB1A, RAB1B, RAB21, RAB27B, RAB29, RAB2A, RAB34, RAB35, RAB3D, RAB5A, RAB5B, RAB5C, RAB6A, RAB7A, RAB8A, RAB8B, RAC1, RAC2, RACK1, RALA, RALB, RAN, RAP1A, RAPGEF3, RARRES2, RARS1, RBBP9, RBP4, RBP5, RDX, RENBP, RETN, RGN, RHOB, RHOC, RIDA, RNASE1, RNASE2, RNASE4, RNASET2, RNH1, RNPEP, ROBO4, RP2, RPL10, RPL10A, RPL11, RPL12, RPL13, RPL13A, RPL14, RPL15, RPL17, RPL18, RPL18A, RPL19, RPL21, RPL23, RPL23A, RPL24, RPL27, RPL28, RPL29, RPL30, RPL31, RPL32, RPL34, RPL35, RPL35A, RPL36, RPL4, RPL5, RPL6, RPL7, RPL7A, RPL8, RPL9, RPN1, RPS10, RPS11, RPS12, RPS13, RPS14, RPS16, RPS18, RPS19, RPS20, RPS23, RPS24, RPS25, RPS27, RPS27A, RPS3, RPS3A, RPS4X, RPS5, RPS6, RPS6KA3, RPS7, RPS8, RPS9, RPSA, RRAS2, RTCB, RTN4, RUVBL1, RUVBL2, S100A10, S100A11, S100A12, S100A16, S100A6, S100A8, S100A9, S100P, SAA1, SAA2, SAA4, SAMM50, SCAMP2, SCAMP3, SCARB2, SCEL, SCGB1A1, SCIN, SCPEP1, SCRN1, SCRN2, SCUBE2, SDC4, SDCBP, SDCBP2, SDF4, SEC23B, SEC31A, SECTM1, SELENBP1, SELENOP, SEMA5A, SEMG1, SEMG2, SEPTIN7, SEPTIN9, SERINC1, SERPINA1, SERPINA10, SERPINA3, SERPINA4, SERPINA5, SERPINA6, SERPINA7, SERPINB1, SERPINB13, SERPINB3, SERPINB5, SERPINB6, SERPINC1, SERPIND1, SERPINF1, SERPINF2, SERPING1, SERPINI1, SFN, SFPQ, SFRP1, SGCE, SGSH, SH3BGRL3, SH3GL1, SHBG, SHMT1, SHPK, SIRPA, SLC12A1, SLC12A3, SLC13A2, SLC13A3, SLC17A3, SLC17A5, SLC1A1, SLC22A11, SLC22A12, SLC22A13, SLC22A2, SLC22A5, SLC22A6, SLC22A8, SLC23A1, SLC2A1, SLC2A2, SLC2A5, SLC34A1, SLC36A2, SLC3A1, SLC44A1, SLC44A2, SLC44A4, SLC47A1, SLC4A1, SLC4A4, SLC5A1, SLC5A10, SLC5A12, SLC5A2, SLC6A19, SLC7A8, SLCO4C1, SLITRK1, SLK, SLPI, SLURP1, SMIM24, SMIM5, SMO, SMPD1, SMPDL3B, SMS, SNAP23, SND1, SNF8, SNRNP200, SNX1, SNX12, SNX18, SNX2, SNX3, SNX5, SNX6, SNX9, SOD1, SOD3, SORD, SORL1, SORT1, SPAG9, SPARCL1, SPAST, SPINK1, SPINK5, SPINT1, SPINT2, SPON2, SPP1, SPP2, SPR, SPTA1, SPTAN1, SPTB, SPTBN1, SPTBN2, SRC, SRI, SSH3, ST14, ST3GAL6, ST6GAL1, STAMBP, STK24, STOM, STRADB, STRAP, STUB1, STX12, STX7, STXBP2, SUCLG1, SULF2, SULT1A1, SUSD2, SYTL1, TACSTD2, TAGLN2, TALDO1, TAOK3, TARS1, TBCA, TCP1, TF, TFRC, TGFBI, TGFBR3, TGM2, TGM4, THBS1, THBS4, THOP1, THY1, TIMP1, TINAGL1, TJP2, TKFC, TKT, TLN1, TM7SF3, TMED10, TMEM106B, TMEM192, TMEM63A, TMPRSS2, TMSB4X, TMT1A, TNPO1, TNXB, TOLLIP, TOM1, TOM1L1, TOM1L2, TOR1AIP2, TPI1, TPM3, TPMT, TPP1, TPP2, TPT1, TREH, TRHDE, TRIM28, TRIM47, TRPV5, TSG101, TSKU, TSN, TSPAN1, TSPAN14, TSPAN6, TSPAN9, TST, TSTD1, TTC38, TTLL12, TTR, TTYH3, TUBA1B, TUBA1C, TUBA4A, TUBB2B, TWF1, TXN, TXNDC17, TXNL1, TYMP, UBA1, UBE2K, UBE2V1, UBR4, UBTD1, UCHL1, UEVLD, UGDH, UGP2, ULK3, UMOD, UPK1A, UPK1B, UPK2, UPK3A, UPK3BL1, UQCRC2, USO1, USP5, USP9X, VAMP3, VAMP8, VARS1, VASN, VASP, VAT1, VCAM1, VCL, VCP, VDAC1, VDAC2, VGF, VIL1, VIM, VMO1, VNN1, VNN2, VPS26A, VPS28, VPS29, VPS36, VPS37B, VPS37C, VPS37D, VPS4B, VTA1, VTCN1, VTN, VWA1, VWF, WARS1, WASF2, WDR1, WFDC2, XPNPEP2, XPO7, XRCC5, XRCC6, YES1, YWHAB, YWHAE, YWHAG, YWHAH, YWHAQ, YWHAZ, ZDHHC1, ZFYVE19
Column: JEV2-10-e12026-s010.xlsx-Comparisson_to_Dhondt-Gene_timepoint_A
Caption: Supplementary information Table S1  Click here for additional data file

Paper: PMC7710132 (part 1 of 2)
